Paper: PMC10053147 (part 3 of 5)
Gene lists read by software from the paper's tables and supplementary files (Rummagene). Names were converted to human gene symbols, whatever the organism studied; row order is not kept.

Column: 13059_2023_2898_MOESM4_ESM.xlsx-Raw_counts_CRISPRi_2D-Gene; 13059_2023_2898_MOESM4_ESM.xlsx-Raw_counts_CRISPRi_DNA_Damage-Unnamed_1; 13059_2023_2898_MOESM5_ESM.xlsx-MAGeCK_CRISPRi_2D-Unnamed_0; 13059_2023_2898_MOESM5_ESM.xlsx-MAGeCK_CRISPRi_DNA_Damage-Unnamed_0
Genes (1412): AAMP, ABHD8, ABI3BP, ABRAXAS1, ACAT1, ACO2, ACOT12, ACTN1, ADAM15, ADAM29, ADAMTS15, ADAMTS9, ADAP2, ADCY3, ADCY9, ADGRA2, ADGRD2, ADGRG7, ADIPOR1, ADRB3, ADSL, ADSS1, AFF4, AHI1, AHRR, AKAP1, AKAP12, AKAP7, AKAP9, AKR1C1, AKR1C2, AKR1C3, AKR1C4, AKR1C8, AKT1, AKTIP, ALK, ALS2CL, ALX1, AMDHD2, AMFR, ANKFN1, ANKIB1, ANKLE1, ANKRD16, ANKRD34A, ANKRD34B, ANKRD35, ANKRD55, ANO1, ANO8, ANP32E, ANXA11, ANXA13, AOPEP, AOX1, AP2A2, AP4B1, AP5B1, APC, APH1A, APLNR, APOBEC3A, APOBEC3B, APOBEC3D, APOBEC3F, APOC1, AQP4, AQR, ARCN1, ARHGAP18, ARHGAP27, ARHGAP32, ARHGDIB, ARHGEF19, ARID2, ARL17A, ARL17B, ARL8B, ARMC3, ARMC6, ARPC2, ARRDC3, ASB13, ASB4, ASCC2, ASCL2, ASTN2, ATAD2, ATAD5, ATE1, ATF4, ATF7IP, ATG10, ATM, ATP13A1, ATP2B4, ATP5F1A, ATP5ME, ATP6V0A1, ATR, ATXN1, ATXN10, ATXN7, AZGP1, AZI2, AZIN1, B2M, B3GNT2, B3GNT4, BABAM1, BAG3, BAIAP2L2, BANF1, BARX2, BAZ1B, BBS1, BBS2, BCKDHB, BCL2L15, BDH2, BECN1, BEST2, BHLHE40, BICDL1, BMI1, BOLA1, BORCS8, BORCS8-MEF2B, BRCA1, BRCA2, BRD9, BRF2, BRIP1, BRIX1, BRMS1, BTN2A1, BTN2A2, BTN3A1, BTN3A2, BZW1, C11orf65, C11orf68, C16orf95, C1QTNF1, C21orf91, C22orf31, C5orf15, CACNA1A, CADPS, CALML3, CALML5, CALR, CANT1, CAPNS2, CARD10, CASD1, CASKIN1, CASP10, CASP8, CASZ1, CATSPER2, CATSPERB, CATSPERT, CAVIN1, CBX2, CBX4, CBX6, CBX8, CBY1, CCDC117, CCDC12, CCDC127, CCDC170, CCDC18, CCDC38, CCDC40, CCDC43, CCDC87, CCDC88C, CCDC91, CCHCR1, CCND1, CCNE1, CCNF, CCR10, CCR2, CCT3, CCT4, CCT6A, CCT7, CCT8, CD151, CD160, CD2, CD274, CD58, CDC25A, CDC27, CDC40, CDC5L, CDCA7, CDCA7L, CDH1, CDH2, CDHR5, CDK4, CDK5RAP3, CDKAL1, CDKN2A, CDYL2, CEND1, CENPO, CENPS, CENPS-CORT, CES1, CFAP251, CFL1, CFLAR, CHD1L, CHD4, CHD9, CHEK1, CHEK2, CHID1, CHML, CHMP2A, CHMP6, CHN2, CHST9, CIART, CIB4, CILP2, CIMIP2C, CIROZ, CITED4, CKMT2, CKS1B, CLBA1, CLEC18A, CLIP4, CLK1, CLK2, CLPTM1L, CLTC, CMC1, CMC2, CMSS1, CMTR2, CNTD1, CNTNAP1, COA3, COASY, COIL, COL1A2, COL26A1, COL8A1, COMMD3, COMMD3-BMI1, COMP, COPA, COPB1, COPE, COPS2, COPS4, COPS6, COPS8, COPZ1, COQ2, COQ5, CORO7, CORO7-PAM16, COX11, COX6A1, CPLX1, CPNE1, CPOX, CPSF2, CPT1A, CPVL, CRACR2B, CREB5, CREBBP, CRHR1, CRIP2, CRISPLD1, CRLF1, CRLF3, CRTC1, CSDE1, CSE1L, CSNK1E, CSRP1, CST6, CTDNEP1, CTLA4, CTSD, CTSW, CUL5, CUX1, CXXC4, CYBRD1, CYP2D7, CYP51A1, DAND5, DAP3, DCAF17, DCAKD, DCBLD2, DCLRE1B, DCPH1, DCST2, DDA1, DDAH1, DDB1, DDR1, DDX10, DDX18, DDX46, DDX49, DDX51, DEAF1, DESI1, DFFA, DGKQ, DGLUCY, DHFR, DHPS, DHRS3, DHX29, DLGAP2, DLX1, DLX2, DNAAF19, DNAJA3, DNAJC1, DNAJC27, DNAL4, DNASE1, DNASE2, DNM2, DNMT3A, DPM3, DRAP1, DRD4, DUSP4, DYDC2, DYNC1H1, DYNC1I2, DYNLL1, DYNLRB2, E2F3, EBF1, EBLN1, ECT2, ECT2L, EDEM1, EDEM2, EDN1, EEF1AKMT2, EEF2, EFEMP2, EFNA1, EFNA3, EFNA4, EFR3B, EFTUD2, EHBP1L1, EHD1, EIF1AD, EIF2B4, EIF2S2, EIF3A, EIF3B, EIF3D, EIF3F, EIF3G, EIF3H, EIF3I, EIF4A3, ELK3, ELL, ENDOV, ENPP7, ENTREP3, EOMES, EP300, EPB41L4A, EPB41L5, EPS8L2, ERAP1, ERAP2, ERBB2, ERCC1, ERGIC2, ERH, ERLIN2, ESR1, ESRRG, ETF1, ETNK2, EVI2B, EWSR1, EXO1, EXOSC10, EXPH5, EZH1, FAM114A1, FAM149B1, FAM174B, FAM91A1, FANCC, FANCM, FAR2, FARSA, FAT4, FBH1, FBLN1, FBLN5, FBXO16, FBXO31, FBXO32, FBXO8, FBXW12, FBXW9, FDPS, FERMT1, FES, FGF10, FGFR2, FH, FIBP, FILIP1L, FIS1, FKBP8, FLACC1, FLI1, FLOT1, FMNL1, FMOD, FNDC3B, FOXA1, FOXC2, FOXI1, FOXL1, FRY, FSCN2, FSTL4, FTO, FTSJ3, FURIN, G6PC3, GABBR1, GAD1, GADD45GIP1, GAL, GALNT16, GAPT, GAR1, GATA3, GATAD1, GATAD2A, GATC, GATD1, GBA1, GCAT, GCDH, GCN1, GDAP2, GDF15, GDF9, GDI2, GET3, GFOD1, GFUS, GHDC, GHR, GHSR, GLI2, GLIS2, GMIP, GNL3, GOLGA5, GOLT1A, GON4L, GORASP2, GOSR1, GOT1L1, GPATCH2, GPBP1, GPBP1L1, GPCPD1, GPR156, GPR37L1, GPR68, GRHL2, GSDME, GSE1, GSK3B, GSTCD, GSTM1, GSTM2, GSTM3, GSTM4, GSTM5, GTF2IRD2B, GTF3C4, GTPBP1, GTPBP10, GTPBP3, H2AC20, H2AC21, H2AX, H2BC13, H2BC21, H2BC5, H4C13, H4C15, H4C16, HABP2, HAO2, HAT1, HAUS8, HCFC1R1, HCN1, HCN3, HCRT, HDDC3, HEATR1, HELQ, HEPACAM2, HEXIM1, HIBADH, HIPK1, HJV, HLA-A, HLF, HMOX2, HNF4G, HNRNPC, HNRNPK, HNRNPM, HNRNPU, HOMER3, HOOK2, HPSE, HRAS, HRK, HROB, HS2ST1, HSCB, HSF2, HSPA13, HSPA4, HSPA9, HSPE1, HTRA1, HYCC2, ID4, IER2, IER3, IFI30, IFNE, IFNGR1, IFNGR2, IFT172, IGFBP5, IGSF21, IL15RA, IL2RA, IL6ST, IMP3, INF2, INHBB, INSL3, INTS12, INTS9, IPO9, IQCN, IRF1, IRF2, IRF8, IRGQ, IRX3, IRX4, IRX5, IRX6, ISL1, IST1, ISYNA1, ITGA10, ITGA6, ITPK1, ITPR1, ITSN2, IYD, JADE2, JAK1, JAK2, JAZF1, JOSD1, JUNB, JUND, KANSL1, KARS1, KAT5, KCNH4, KCNJ4, KCNK7, KCNN4, KCNQ1, KCNU1, KCTD1, KDM6B, KHDC4, KIF7, KISS1, KLC1, KLF1, KLF4, KLF5, KLHDC10, KLHDC4, KLHDC7A, KLHL18, KLHL26, KLHL38, KLHL42, KLHL5, KMO, KPNB1, KRAS, KREMEN1, KRIT1, KRTCAP2, KXD1, KYAT3, L3MBTL3, LAD1, LAMA2, LGALS3BP, LGMN, LGR6, LIN54, LIX1L, LMO4, LMX1B, LNP1, LPAR2, LPCAT1, LPCAT2, LRATD2, LRRC14B, LRRC2, LRRC25, LRRC37A, LRRC37A2, LRRC3B, LRRC41, LRRC56, LRRC8B, LRRD1, LRRIQ1, LRRN2, LSM11, LSM4, LSM6, LSP1, LTO1, LURAP1, LYL1, LYPD5, MACROD1, MAEA, MAFF, MAGI3, MAN1A2, MAN2B1, MAN2C1, MANSC4, MAP1LC3A, MAP1LC3B, MAP1LC3B2, MAP1S, MAP3K1, MAP3K11, MAPT, MASP2, MAST1, MAST3, MAU2, MBLAC2, MCC, MCHR1, MCM8, MCUR1, MDC1, MDM4, MED13L, MED21, MEF2B, MEFV, MEI1, MEOX1, MEP1B, METAP2, METTL5, METTL8, MICALL1, MIEF1, MIER3, MIPOL1, MKLN1, MKRN1, MLLT10, MLX, MMD, MMP24, MOAP1, MOB2, MPP4, MRE11, MRPL10, MRPL23, MRPL34, MRPL49, MRPS18C, MRPS30, MRPS31, MRPS35, MRTFA, MSI1, MSTO1, MTERF1, MTHFD1L, MTHFSD, MTMR11, MTREX, MTX1, MUC1, MUC2, MUC6, MUS81, MUTYH, MYC, MYCT1, MYEOV, MYO9B, MYRF, NACA, NACC1, NAGLU, NAPA, NAPG, NBEAL2, NBPF10, NBPF12, NCAN, NCOA1, NDUFA13, NDUFB1, NDUFB3, NEBL, NEDD8, NEK10, NET1, NF1, NF2, NFASC, NFE2L1, NFIX, NIBAN3, NIF3L1, NIT2, NKX2-1, NKX2-8, NLRC5, NMNAT1, NNT, NOL12, NOL7, NPAT, NPHP3, NPM1, NPTXR, NR1H3, NR2C2AP, NR2F1, NR2F6, NRBF2, NRIP1, NSF, NSMCE2, NSUN2, NSUN4, NTAQ1, NTHL1, NTN4, NUDT13, NUDT17, NUDT21, NUP107, NUP133, NUP205, NUP42, NUP54, NUP93, NUP98, NXF1, NXNL1, OCEL1, OGFOD1, OLA1, OPTC, OR14J1, OR2A7, OR2J2, ORC2, OSR1, OTUD7B, OVOL1, OXLD1, PABPN1, PACS1, PAIP1, PALB2, PALM3, PAM16, PAPPA, PAX9, PBRM1, PBX4, PCBD2, PCNP, PCNX3, PDCD1, PDCD5, PDE4D, PDE4DIP, PDLIM4, PDPK1, PDZK1, PEG10, PEX1, PEX11B, PEX14, PFDN2, PFKFB3, PGLS, PGPEP1, PHB1, PHB2, PHF5A, PHLDA3, PHTF1, PIAS3, PICK1, PIDD1, PIGH, PIK3C2B, PIK3CA, PIK3R3, PILRA, PILRB, PINLYP, PITPNB, PKD1, PKLR, PKP1, PLA2G1B, PLA2G6, PLAUR, PLD1, PLEKHA1, PLEKHA6, PLEKHD1, PLEKHF1, PLEKHH1, PLEKHH3, PLEKHM1, PLEKHO1, PLEKHS1, PLOD2, PLPBP, PLVAP, PMF1, PNPLA2, PNPO, PODXL, POGLUT3, POLR1G, POLR1H, POLR2D, POLR2F, POLR2I, POLR2J, POLR2L, POLR3C, POLR3G, POLR3GL, POMC, POMGNT1, PON2, PPA2, PPFIA1, PPIE, PPIL3, PPM1K, PPM1N, PPP1CB, PPP1R12B, PPP1R13L, PPP1R15B, PPP1R9A, PPP2R1A, PPP2R1B, PPP4R3A, PRC1, PRDX2, PRICKLE2, PRKAB2, PRKCQ, PRKRIP1, PRMT7, PRPF19, PRPF3, PRPF31, PRPF38A, PRPF8, PRUNE1, PSMA1, PSMA2, PSMA3, PSMA6, PSMB2, PSMB3, PSMB7, PSMB8, PSMB9, PSMC1, PSMC2, PSMC3IP, PSMC4, PSMD1, PSMD11, PSMD6, PSMD7, PSME3, PSORS1C1, PSORS1C2, PTDSS2, PTEN, PTGER1, PTH1R, PTHLH, PTPN22, PTPN23, PTPN4, PTPRK, PVR, PXN, PYY, RAB11FIP1, RAB35, RAB3A, RAB5C, RAD23A, RAD23B, RAD50, RAD51B, RAD51C, RAD54L, RALB, RAMP2, RAN, RANBP9, RAPGEF4, RARA, RASA2, RASA4, RASSF7, RB1, RBL2, RBM17, RBM19, RBM48, RBM4B, RBM6, RBM8A, RBMXL1, RBP7, RBX1, RCCD1, RECQL, RELA, RELL1, REN, RETREG1, RETREG3, REX1BD, RFX1, RFXANK, RGS17, RHBDD3, RHOD, RHOF, RIC8A, RIN3, RMND1, RNASEH2A, RNASEH2C, RNF115, RNF135, RNF139, RNF213, RNF7, RNPEP, RPA1, RPA2, RPGRIP1L, RPL10A, RPL11, RPL12, RPL13, RPL14, RPL18, RPL18A, RPL19, RPL23A, RPL24, RPL26, RPL27, RPL3, RPL31, RPL32, RPL34, RPL35, RPL36, RPL37, RPL37A, RPL38, RPL4, RPL5, RPL6, RPL7, RPL7A, RPLP0, RPLP2, RPN2, RPS11, RPS13, RPS14, RPS15, RPS15A, RPS17, RPS18, RPS19, RPS20, RPS23, RPS24, RPS27A, RPS3, RPS3A, RPS5, RPS6, RPS6KA5, RPS7, RPS8, RPS9, RPSA, RRM1, RSBN1, RTBDN, RTN2, RUMY2, RUSC1, RUVBL1, RUVBL2, SACK1A, SAMD3, SAMD9, SAMSN1, SART1, SART3, SCAMP3, SCAMP5, SCARA5, SCT, SCTR, SCYL1, SDC1, SDHA, SDHB, SEC22B, SEC31A, SETBP1, SETD2, SETD9, SF3A1, SF3A2, SF3B1, SF3B2, SF3B3, SF3B4, SF3B5, SFMBT2, SFPQ, SGCE, SGSM3, SH3TC2, SHISA8, SIPA1, SIRT4, SIRT5, SIVA1, SKIC8, SKIDA1, SLC12A7, SLC14A2, SLC16A1, SLC22A5, SLC25A12, SLC25A13, SLC25A17, SLC25A21, SLC25A22, SLC25A26, SLC25A42, SLC26A1, SLC27A1, SLC30A8, SLC37A3, SLC38A10, SLC39A9, SLC4A7, SLC50A1, SLC6A15, SLC6A18, SLC6A19, SLC6A2, SLC6A3, SLX4, SMAD4, SMARCAL1, SMC3, SMG9, SMIM7, SMIM8, SMN2, SNRNP200, SNRNP27, SNRPD1, SNRPD2, SNRPE, SNTN, SNU13, SNUPN, SNX32, SOX13, SOX4, SP3, SP5, SPATA17, SPATA18, SPC24, SPDEF, SPDYA, SPPL2C, SPRING1, SRCAP, SREBF2, SRFBP1, SRGAP2C, SRL, SRM, SRSF1, SRSF3, SRSF9, SSBP2, SSBP4, ST13, STAT1, STAT5A, STAT5B, STH, STK10, STK11, STK38L, STRADB, STT3B, STX10, STXBP4, SUB1, SUDS3, SUGP1, SUGP2, SULT4A1, SUN2, SUPT5H, SUPT6H, SUPV3L1, SURF1, SYCE2, SYMPK, SYNE1, SYNPR, SYT8, TAB2, TACC2, TALDO1, TAP1, TAP2, TAPBPL, TARDBP, TASOR2, TAX1BP1, TBC1D1, TBC1D16, TBC1D23, TBC1D24, TBC1D31, TBX3, TBX5, TC2N, TCAF1, TCF7L2, TEF, TEFM, TENT5A, TENT5C, TERT, TET2, TFAP2A, TFAP2C, TFAP4, TFG, TFIP11, TFPI2, TGFBR2, THBS3, THOC5, THOC7, TIMM10, TLCD5, TLK1, TLR1, TLR10, TM6SF2, TMC4, TMEM101, TMEM161A, TMEM167A, TMEM184B, TMEM185B, TMEM237, TMEM244, TMEM245, TMEM254, TMEM45A, TMEM59L, TMEM69, TMEM80, TMIE, TMPRSS6, TNC, TNFRSF13C, TNFSF10, TNNI1, TNNT3, TNPO2, TNS1, TOB2, TOMM70, TOP2B, TOX3, TP53, TP53BP1, TPP2, TRAK2, TRAP1, TRAPPC2L, TRIAP1, TRIL, TRIM26, TRIM27, TRIM32, TRIM33, TRIM4, TRIM46, TRIOBP, TRIP13, TRIP6, TRIR, TRMT1, TRMT61B, TRMU, TRPS1, TRPT1, TSPAN1, TSPAN19, TSPAN4, TSPAN5, TSSK6, TTC28, TTC7B, TTLL12, TUBA1B, TUBAL3, TUBG1, TUBG2, TUBGCP2, TXNIP, TYW2, U2AF1, U2AF2, UBA52, UBD, UBE2T, UBLCP1, UCN3, UNC13A, UNC45A, UPF1, UQCRH, UQCRQ, URI1, USHBP1, USP19, USP25, USP39, UVSSA, VANGL1, VASN, VASP, VCAN, VCP, VDAC1, VEZT, VGLL3, VPS25, VPS33B, VPS45, VPS51, VPS52, WARS2, WDR12, WDR43, WDR83, WDR83OS, WNK4, WNT3, WNT7B, XAB2, XBP1, XPNPEP3, XPO1, XRCC2, XRCC5, XRCC6, XRN1, YAP1, YBEY, YJEFN3, YJU2B, YWHAZ, YY1, ZBTB2, ZBTB38, ZBTB7B, ZC3H11A, ZC3HC1, ZCCHC10, ZCCHC24, ZCCHC9, ZFP36L1, ZFPM2, ZFR, ZFYVE26, ZHX1, ZHX2, ZKSCAN8, ZMIZ1, ZNF101, ZNF155, ZNF165, ZNF207, ZNF222, ZNF230, ZNF234, ZNF283, ZNF284, ZNF311, ZNF322, ZNF334, ZNF354A, ZNF404, ZNF500, ZNF506, ZNF652, ZNF697, ZNF703, ZNF714, ZNF75A, ZNF786, ZNF823, ZNF90, ZNF93, ZNRF3, ZSCAN23, ZSCAN29, ZSCAN31, ZSWIM5

Column: 13059_2023_2898_MOESM4_ESM.xlsx-Raw_counts_CRISPRa_2D-Gene; 13059_2023_2898_MOESM4_ESM.xlsx-Raw_counts_CRISPRa_3D-Gene; 13059_2023_2898_MOESM4_ESM.xlsx-Raw_counts_CRISPRa_in_vivo-Gene; 13059_2023_2898_MOESM4_ESM.xlsx-Raw_counts_CRISPRa_DNA_Damage-Unnamed_1; 13059_2023_2898_MOESM5_ESM.xlsx-MAGeCK_CRISPRa_2D-Unnamed_0; and 1 more
Genes (1411): AAMP, ABHD8, ABI3BP, ABRAXAS1, ACAT1, ACO2, ACOT12, ACTN1, ADAM15, ADAM29, ADAMTS15, ADAMTS9, ADAP2, ADCY3, ADCY9, ADGRA2, ADGRD2, ADGRG7, ADIPOR1, ADRB3, ADSL, ADSS1, AFF4, AHI1, AHRR, AKAP1, AKAP12, AKAP7, AKAP9, AKR1C1, AKR1C2, AKR1C3, AKR1C4, AKR1C8, AKT1, AKTIP, ALK, ALS2CL, ALX1, AMDHD2, AMFR, ANKFN1, ANKIB1, ANKLE1, ANKRD16, ANKRD34A, ANKRD34B, ANKRD35, ANKRD55, ANO1, ANO8, ANP32E, ANXA11, ANXA13, AOPEP, AOX1, AP2A2, AP4B1, AP5B1, APC, APH1A, APLNR, APOBEC3A, APOBEC3B, APOBEC3D, APOBEC3F, APOC1, AQP4, AQR, ARCN1, ARHGAP18, ARHGAP27, ARHGAP32, ARHGDIB, ARHGEF19, ARID2, ARL17A, ARL17B, ARL8B, ARMC3, ARMC6, ARPC2, ARRDC3, ASB13, ASB4, ASCC2, ASCL2, ASTN2, ATAD2, ATAD5, ATE1, ATF4, ATF7IP, ATG10, ATM, ATP13A1, ATP2B4, ATP5F1A, ATP5ME, ATP6V0A1, ATR, ATXN1, ATXN10, ATXN7, AZGP1, AZI2, AZIN1, B2M, B3GNT2, B3GNT4, BABAM1, BAG3, BAIAP2L2, BANF1, BARX2, BAZ1B, BBS1, BBS2, BCKDHB, BCL2L15, BDH2, BECN1, BEST2, BHLHE40, BICDL1, BMI1, BOLA1, BORCS8, BORCS8-MEF2B, BRCA1, BRCA2, BRD9, BRF2, BRIP1, BRIX1, BRMS1, BTN2A1, BTN2A2, BTN3A1, BTN3A2, BZW1, C11orf65, C11orf68, C16orf95, C1QTNF1, C21orf91, C22orf31, C5orf15, CACNA1A, CADPS, CALML3, CALML5, CALR, CANT1, CAPNS2, CARD10, CASD1, CASKIN1, CASP10, CASP8, CASZ1, CATSPER2, CATSPERB, CATSPERT, CAVIN1, CBX2, CBX4, CBX6, CBX8, CBY1, CCDC117, CCDC12, CCDC127, CCDC170, CCDC18, CCDC38, CCDC40, CCDC43, CCDC87, CCDC88C, CCDC91, CCHCR1, CCND1, CCNE1, CCNF, CCR10, CCR2, CCT3, CCT4, CCT6A, CCT7, CCT8, CD151, CD160, CD2, CD274, CD58, CDC25A, CDC27, CDC40, CDC5L, CDCA7, CDCA7L, CDH1, CDH2, CDHR5, CDK4, CDK5RAP3, CDKAL1, CDKN2A, CDYL2, CEND1, CENPO, CENPS, CENPS-CORT, CES1, CFAP251, CFL1, CFLAR, CHD1L, CHD4, CHD9, CHEK1, CHEK2, CHID1, CHML, CHMP2A, CHMP6, CHN2, CHST9, CIART, CIB4, CILP2, CIMIP2C, CIROZ, CITED4, CKMT2, CKS1B, CLBA1, CLEC18A, CLIP4, CLK1, CLK2, CLPTM1L, CLTC, CMC1, CMC2, CMSS1, CMTR2, CNTD1, CNTNAP1, COA3, COASY, COIL, COL1A2, COL26A1, COL8A1, COMMD3, COMMD3-BMI1, COMP, COPA, COPB1, COPE, COPS2, COPS4, COPS6, COPS8, COPZ1, COQ2, COQ5, CORO7, CORO7-PAM16, COX11, COX6A1, CPLX1, CPNE1, CPOX, CPSF2, CPT1A, CPVL, CRACR2B, CREB5, CREBBP, CRHR1, CRIP2, CRISPLD1, CRLF1, CRLF3, CRTC1, CSDE1, CSE1L, CSNK1E, CSRP1, CST6, CTDNEP1, CTLA4, CTSD, CTSW, CUL5, CUX1, CXXC4, CYBRD1, CYP2D7, CYP51A1, DAND5, DAP3, DCAF17, DCAKD, DCBLD2, DCLRE1B, DCPH1, DCST2, DDA1, DDAH1, DDB1, DDR1, DDX10, DDX18, DDX46, DDX49, DDX51, DEAF1, DESI1, DFFA, DGKQ, DGLUCY, DHFR, DHPS, DHRS3, DHX29, DLGAP2, DLX1, DLX2, DNAAF19, DNAJA3, DNAJC1, DNAJC27, DNAL4, DNASE1, DNASE2, DNM2, DNMT3A, DPM3, DRAP1, DRD4, DUSP4, DYDC2, DYNC1H1, DYNC1I2, DYNLL1, DYNLRB2, E2F3, EBF1, EBLN1, ECT2, ECT2L, EDEM1, EDEM2, EDN1, EEF1AKMT2, EEF2, EFEMP2, EFNA1, EFNA3, EFNA4, EFR3B, EFTUD2, EHBP1L1, EHD1, EIF1AD, EIF2B4, EIF2S2, EIF3A, EIF3B, EIF3D, EIF3F, EIF3G, EIF3H, EIF3I, EIF4A3, ELK3, ELL, ENDOV, ENPP7, ENTREP3, EOMES, EP300, EPB41L4A, EPB41L5, EPS8L2, ERAP1, ERAP2, ERBB2, ERCC1, ERGIC2, ERH, ERLIN2, ESR1, ESRRG, ETF1, ETNK2, EVI2B, EWSR1, EXO1, EXOSC10, EXPH5, EZH1, FAM114A1, FAM149B1, FAM174B, FAM91A1, FANCC, FANCM, FAR2, FARSA, FAT4, FBH1, FBLN1, FBLN5, FBXO16, FBXO31, FBXO32, FBXO8, FBXW12, FBXW9, FDPS, FERMT1, FES, FGF10, FGFR2, FH, FIBP, FILIP1L, FIS1, FKBP8, FLACC1, FLI1, FLOT1, FMNL1, FMOD, FNDC3B, FOXA1, FOXC2, FOXI1, FOXL1, FRY, FSCN2, FSTL4, FTO, FTSJ3, FURIN, G6PC3, GABBR1, GAD1, GADD45GIP1, GAL, GALNT16, GAPT, GAR1, GATA3, GATAD1, GATAD2A, GATC, GATD1, GBA1, GCAT, GCDH, GCN1, GDAP2, GDF15, GDF9, GDI2, GET3, GFOD1, GFUS, GHDC, GHR, GHSR, GLI2, GLIS2, GMIP, GNL3, GOLGA5, GOLT1A, GON4L, GORASP2, GOSR1, GOT1L1, GPATCH2, GPBP1, GPBP1L1, GPCPD1, GPR156, GPR37L1, GPR68, GRHL2, GSDME, GSE1, GSK3B, GSTCD, GSTM1, GSTM2, GSTM3, GSTM4, GSTM5, GTF2IRD2B, GTF3C4, GTPBP1, GTPBP10, GTPBP3, H2AC20, H2AC21, H2AX, H2BC13, H2BC21, H2BC5, H4C13, H4C15, H4C16, HABP2, HAO2, HAPLN4, HAT1, HAUS8, HCFC1R1, HCN1, HCN3, HCRT, HDDC3, HEATR1, HELQ, HEPACAM2, HEXIM1, HIBADH, HIPK1, HJV, HLA-A, HLF, HMOX2, HNF4G, HNRNPC, HNRNPK, HNRNPM, HNRNPU, HOMER3, HOOK2, HPSE, HRAS, HRK, HROB, HS2ST1, HSF2, HSPA13, HSPA4, HSPA9, HSPE1, HTRA1, HYCC2, ID4, IER2, IER3, IFI30, IFNE, IFNGR1, IFNGR2, IFT172, IGFBP5, IGSF21, IL15RA, IL2RA, IL6ST, IMP3, INF2, INHBB, INSL3, INTS12, INTS9, IPO9, IQCN, IRF1, IRF2, IRF8, IRGQ, IRX3, IRX4, IRX5, IRX6, ISL1, IST1, ISYNA1, ITGA10, ITGA6, ITPK1, ITPR1, ITSN2, IYD, JADE2, JAK1, JAK2, JAZF1, JOSD1, JUNB, JUND, KANSL1, KARS1, KAT5, KCNH4, KCNJ4, KCNK7, KCNN4, KCNQ1, KCNU1, KCTD1, KDM6B, KHDC4, KIF7, KISS1, KLC1, KLF1, KLF4, KLF5, KLHDC10, KLHDC4, KLHDC7A, KLHL18, KLHL26, KLHL38, KLHL42, KLHL5, KMO, KPNB1, KRAS, KREMEN1, KRIT1, KRTCAP2, KXD1, KYAT3, L3MBTL3, LAD1, LAMA2, LGALS3BP, LGMN, LGR6, LIN54, LIX1L, LMO4, LMX1B, LNP1, LPAR2, LPCAT1, LPCAT2, LRATD2, LRRC14B, LRRC2, LRRC25, LRRC37A, LRRC37A2, LRRC3B, LRRC41, LRRC56, LRRC8B, LRRD1, LRRIQ1, LRRN2, LSM11, LSM4, LSM6, LSP1, LTO1, LURAP1, LYL1, LYPD5, MACROD1, MAEA, MAFF, MAGI3, MAN1A2, MAN2B1, MAN2C1, MANSC4, MAP1LC3A, MAP1LC3B, MAP1LC3B2, MAP1S, MAP3K1, MAP3K11, MAPT, MASP2, MAST1, MAST3, MAU2, MBLAC2, MCC, MCHR1, MCM8, MCUR1, MDC1, MDM4, MED13L, MED21, MEF2B, MEFV, MEI1, MEOX1, MEP1B, METAP2, METTL5, METTL8, MICALL1, MIEF1, MIER3, MIPOL1, MKLN1, MKRN1, MLLT10, MLX, MMD, MMP24, MOAP1, MOB2, MPP4, MRE11, MRPL10, MRPL23, MRPL34, MRPL49, MRPS18C, MRPS30, MRPS31, MRPS35, MRTFA, MSI1, MSTO1, MTERF1, MTHFD1L, MTHFSD, MTMR11, MTREX, MTX1, MUC1, MUC2, MUC6, MUS81, MUTYH, MYC, MYCT1, MYEOV, MYO9B, MYRF, NACA, NACC1, NAGLU, NAPA, NAPG, NBEAL2, NBPF10, NBPF12, NCAN, NCOA1, NDUFA13, NDUFB1, NDUFB3, NEBL, NEDD8, NEK10, NET1, NF1, NF2, NFASC, NFE2L1, NFIX, NIBAN3, NIF3L1, NIT2, NKX2-1, NKX2-8, NLRC5, NMNAT1, NNT, NOL12, NOL7, NPAT, NPHP3, NPM1, NPTXR, NR1H3, NR2C2AP, NR2F1, NR2F6, NRBF2, NRIP1, NSF, NSMCE2, NSUN2, NSUN4, NTAQ1, NTHL1, NTN4, NUDT13, NUDT17, NUDT21, NUP107, NUP133, NUP205, NUP42, NUP54, NUP93, NUP98, NXF1, NXNL1, OCEL1, OGFOD1, OLA1, OPTC, OR14J1, OR2A7, OR2J2, ORC2, OSR1, OTUD7B, OVOL1, OXLD1, PABPN1, PACS1, PAIP1, PALB2, PALM3, PAM16, PAPPA, PAX9, PBRM1, PBX4, PCBD2, PCNP, PCNX3, PDCD1, PDCD5, PDE4D, PDE4DIP, PDLIM4, PDPK1, PDZK1, PEG10, PEX1, PEX11B, PEX14, PFDN2, PFKFB3, PGLS, PGPEP1, PHB1, PHB2, PHF5A, PHLDA3, PHTF1, PIAS3, PICK1, PIDD1, PIGH, PIK3C2B, PIK3CA, PIK3R3, PILRA, PILRB, PINLYP, PITPNB, PKD1, PKLR, PKP1, PLA2G1B, PLA2G6, PLAUR, PLD1, PLEKHA1, PLEKHA6, PLEKHD1, PLEKHF1, PLEKHH1, PLEKHH3, PLEKHM1, PLEKHO1, PLEKHS1, PLOD2, PLPBP, PLVAP, PMF1, PNPLA2, PNPO, PODXL, POGLUT3, POLR1G, POLR1H, POLR2D, POLR2F, POLR2I, POLR2J, POLR2L, POLR3C, POLR3G, POLR3GL, POMC, POMGNT1, PON2, PPA2, PPFIA1, PPIE, PPIL3, PPM1K, PPM1N, PPP1CB, PPP1R12B, PPP1R12C, PPP1R13L, PPP1R15B, PPP1R9A, PPP2R1A, PPP2R1B, PPP4R3A, PRC1, PRDX2, PRICKLE2, PRKAB2, PRKCQ, PRKRIP1, PRMT7, PRPF19, PRPF3, PRPF31, PRPF38A, PRPF8, PRUNE1, PSMA1, PSMA2, PSMA3, PSMA6, PSMB2, PSMB3, PSMB7, PSMB8, PSMB9, PSMC1, PSMC2, PSMC3IP, PSMC4, PSMD1, PSMD11, PSMD6, PSMD7, PSME3, PSORS1C1, PSORS1C2, PTDSS2, PTEN, PTGER1, PTH1R, PTHLH, PTPN22, PTPN23, PTPN4, PTPRK, PVR, PXN, PYY, RAB11FIP1, RAB35, RAB3A, RAB5C, RAD23A, RAD23B, RAD50, RAD51B, RAD51C, RAD54L, RALB, RAMP2, RAN, RANBP9, RAPGEF4, RARA, RASA2, RASA4, RASSF7, RB1, RBL2, RBM17, RBM19, RBM48, RBM4B, RBM6, RBM8A, RBMXL1, RBP7, RBX1, RCCD1, RECQL, RELA, RELL1, REN, RETREG1, RETREG3, REX1BD, RFX1, RFXANK, RGS17, RHBDD3, RHOD, RHOF, RIC8A, RIN3, RMND1, RNASEH2A, RNASEH2C, RNF135, RNF139, RNF213, RNF7, RNPEP, RPA1, RPA2, RPGRIP1L, RPL10A, RPL11, RPL12, RPL13, RPL14, RPL18, RPL18A, RPL19, RPL23A, RPL24, RPL26, RPL27, RPL3, RPL31, RPL32, RPL34, RPL35, RPL36, RPL37, RPL37A, RPL38, RPL4, RPL5, RPL6, RPL7, RPL7A, RPLP0, RPLP2, RPN2, RPS11, RPS13, RPS14, RPS15, RPS15A, RPS17, RPS18, RPS19, RPS20, RPS23, RPS24, RPS27A, RPS3, RPS3A, RPS5, RPS6, RPS6KA5, RPS7, RPS8, RPS9, RPSA, RRM1, RSBN1, RTBDN, RTN2, RUMY2, RUSC1, RUVBL1, RUVBL2, SACK1A, SAMD3, SAMD9, SAMSN1, SART1, SART3, SCAMP3, SCAMP5, SCARA5, SCT, SCTR, SCYL1, SDC1, SDHA, SDHB, SEC22B, SEC31A, SEM1, SETBP1, SETD2, SETD9, SF3A1, SF3A2, SF3B1, SF3B2, SF3B3, SF3B4, SF3B5, SFMBT2, SFPQ, SGCE, SGSM3, SH3TC2, SHISA8, SIPA1, SIRT4, SIRT5, SIVA1, SKIC8, SKIDA1, SLC12A7, SLC14A2, SLC16A1, SLC22A5, SLC25A12, SLC25A13, SLC25A17, SLC25A21, SLC25A22, SLC25A26, SLC25A42, SLC26A1, SLC27A1, SLC30A8, SLC37A3, SLC38A10, SLC39A9, SLC4A7, SLC50A1, SLC6A15, SLC6A18, SLC6A19, SLC6A2, SLC6A3, SLX4, SMAD4, SMARCAL1, SMC3, SMG9, SMIM7, SMIM8, SMN2, SNRNP200, SNRNP27, SNRPD1, SNRPD2, SNRPE, SNTN, SNU13, SNUPN, SNX32, SOX13, SOX4, SP3, SP5, SPATA17, SPATA18, SPC24, SPDEF, SPDYA, SPPL2C, SPRING1, SRCAP, SREBF2, SRFBP1, SRGAP2C, SRL, SRM, SRSF1, SRSF3, SRSF9, SSBP2, SSBP4, ST13, STAT1, STAT5A, STAT5B, STH, STK10, STK11, STK38L, STRADB, STT3B, STX10, STXBP4, SUB1, SUDS3, SUGP1, SUGP2, SULT4A1, SUN2, SUPT5H, SUPT6H, SUPV3L1, SURF1, SYCE2, SYMPK, SYNE1, SYNPR, SYT8, TAB2, TACC2, TALDO1, TAP1, TAP2, TAPBPL, TARDBP, TASOR2, TAX1BP1, TBC1D1, TBC1D16, TBC1D23, TBC1D24, TBC1D31, TBX3, TBX5, TC2N, TCAF1, TCF7L2, TEF, TEFM, TENT5A, TENT5C, TERT, TET2, TFAP2A, TFAP2C, TFAP4, TFG, TFIP11, TFPI2, TGFBR2, THBS3, THOC5, THOC7, TIMM10, TLCD5, TLK1, TLR1, TLR10, TMC4, TMEM101, TMEM161A, TMEM167A, TMEM184B, TMEM185B, TMEM237, TMEM244, TMEM245, TMEM254, TMEM45A, TMEM59L, TMEM69, TMEM80, TMIE, TMPRSS6, TNC, TNFRSF13C, TNFSF10, TNNI1, TNNT3, TNPO2, TNS1, TOB2, TOMM70, TOX3, TP53, TP53BP1, TPP2, TRAK2, TRAP1, TRAPPC2L, TRIAP1, TRIL, TRIM26, TRIM27, TRIM32, TRIM33, TRIM4, TRIM46, TRIOBP, TRIP13, TRIP6, TRIR, TRMT1, TRMT61B, TRMU, TRPS1, TRPT1, TSPAN1, TSPAN19, TSPAN4, TSPAN5, TSSK6, TTC28, TTC7B, TTLL12, TUBA1B, TUBAL3, TUBG1, TUBG2, TUBGCP2, TXNIP, TYW2, U2AF1, U2AF2, UBA52, UBD, UBE2T, UBLCP1, UCN3, UNC13A, UNC45A, UPF1, UQCRH, UQCRQ, URI1, USHBP1, USP19, USP25, USP39, UVSSA, VANGL1, VASN, VASP, VCAN, VCP, VDAC1, VEZT, VGLL3, VPS25, VPS33B, VPS45, VPS51, VPS52, WARS2, WDR12, WDR43, WDR83, WDR83OS, WNK4, WNT3, WNT7B, XAB2, XBP1, XPNPEP3, XPO1, XRCC2, XRCC5, XRCC6, XRN1, YAP1, YBEY, YJEFN3, YJU2B, YWHAZ, YY1, ZBTB2, ZBTB38, ZBTB7B, ZC3H11A, ZC3HC1, ZCCHC10, ZCCHC24, ZCCHC9, ZFP36L1, ZFPM2, ZFR, ZFYVE26, ZHX1, ZHX2, ZKSCAN8, ZMIZ1, ZNF101, ZNF155, ZNF165, ZNF207, ZNF222, ZNF230, ZNF234, ZNF283, ZNF284, ZNF311, ZNF322, ZNF334, ZNF354A, ZNF404, ZNF500, ZNF506, ZNF652, ZNF697, ZNF703, ZNF714, ZNF75A, ZNF786, ZNF823, ZNF90, ZNF93, ZNRF3, ZSCAN23, ZSCAN29, ZSCAN31, ZSWIM5
